Paper: PMC6044037
Source: Rummagene, which extracts columns of genes from supplementary tables. Genes are given as human symbols even where the study used another organism, and not in the table's order.

Column: 12864_2018_4895_MOESM5_ESM.xlsx-A549_up__AF-ens_gene
Caption: Co-cultivation with A. fumigatus resulted in only 62 and 47 up- and down-regulated A**5**  Table S3. Differentially gene expression and enriched GO terms of A549 cells after 12 h of co-cultivation with A. fumigatus. Electronic format. (XLSX 29 kb)
Genes (43): CTBP2 NDRG1 PLIN2 RNF183 C1QL1 SLC2A1 ORM1 LZTS1 CITED2 KCNK4 CST3 HILPDA SLC38A5 APOL1 CCNG2 VAMP5 GCK LBHD2 EGR1 TAFA3 IGFBP3 FAHD2B ERRFI1 MAN1C1 TMEM163 SLC45A1 IGFBP1 TMEM191C ADM ACOT2 SHD GAL3ST1 SLC2A3 CD53 TEKT3 DUSP1 TNFAIP6 SERPING1 SULT2B1 COL9A3 HSPB1 TMEM160 TMEM37

Column: 12864_2018_4895_MOESM5_ESM.xlsx-A549_up__AF-ext_gene
Genes (42): APOL1 SLC2A3 TEKT3 IGFBP1 GAL3ST1 ERRFI1 ACOT2 GCK SULT2B1 HILPDA SLC45A1 IGFBP3 CST3 TMEM191C SLC38A5 EGR1 CTBP2 TNFAIP6 HSPB1 ADM CD53 CCNG2 VAMP5 LZTS1 KCNK4 SHD CITED2 DUSP1 ORM1 FAHD2B SLC2A1 TAFA3 RNF183 SERPING1 TMEM160 MAN1C1 TMEM37 C1QL1 NDRG1 PLIN2 TMEM163 COL9A3

Column: 12864_2018_Article_4895.nxml--Gene
Genes (7): USP7 TNFAIP6 FSIP1 TMEM160 CXCL8 TBP EGR1

Column: 12864_2018_4895_MOESM6_ESM.xlsx-A549_down__AN-ens_gene
Caption: Co-cultivation with A. niger showed 17 up- and 34 down-regulated genes (Additional file **6**)  Table S4. Differentially gene expression and enriched GO terms of A549 cells after 12 h of co-cultivation with A. niger. Electronic format. (XLSX 17 kb)
Genes (21): MCAM CRYBB3 IL23A MAPK10 JAKMIP3 SFTPC TNFRSF25 COLEC11 MAT2A GABRE ALPP CCDC200 UBAP1L KLK14 ALDH3B2 SPMIP6 ADHFE1 GOLGA8B TTC9B SPATA22 KITLG

Column: 12864_2018_4895_MOESM6_ESM.xlsx-A549_down__AN-ext_gene
Genes (22): ALPP SPMIP6 TNFRSF25 PAK6 MAT2A SPATA22 CCDC200 GOLGA8B SFTPC KITLG ALDH3B2 COLEC11 MCAM UBAP1L GABRE ADHFE1 TTC9B MAPK10 JAKMIP3 CRYBB3 IL23A KLK14
